Gene lists read by software from the paper's tables and supplementary files (Rummagene). Names were converted to human gene symbols, whatever the organism studied; row order is not kept.

Genes (46): LTB4R RARA TRPM5 SLC25A44 EFCAB12 FJX1 TRIM4 FOXQ1 HRCT1 ZNF596 APCDD1 DENND2C TRIM36 SYT2 TOLLIP SV2B HAS3 MSANTD1 MUC6 P2RX2 ADRB2 HBEGF NUDT17 ZNF567 PRICKLE1 TBX2 PTBP1 PEX5L NPTX1 HSPA6 MC1R TMEM88 ZNF136 EN2 THSD1 ZBTB40 FOXO3 CD24 ARHGEF5 ZNF416 PSPN ZNF134 TLX3 ZNF525 CLCN5 SOX17
Column: SC-014-D3SC01737K-s006.xlsx-Sheet1-Supplementary_Data_S5_The_integration_analysis_of_RRBS_and_RNA-seq

Paper: PMC10306090
